Paper: PMC12252022
Source: Rummagene, which extracts columns of genes from supplementary tables. Genes are given as human symbols even where the study used another organism, and not in the table's order.

Column: nutrients-17-02228.nxml-Table_A4-Gene
Genes (23): ERBB2, IAPP, KCNH2, CBS, MMP2, HMOX1, FABP3, FLT1, FABP1, MMP9, PTGS2, HADHA, MT-CYB, HIF1A, SRC, ESR1, VEGFA, EGFR, PPARG, NOS3, FGFR1, BCL2, ESR2

Column: nutrients-17-02228.nxml-Table_A4-Gene_1
Genes (23): MAPK14, PGF, GOT1, MGAT1, IDH1, ZPR1, ABCB1, CA2, ARG1, COL18A1, STAT1, AZGP1, GRB14, MMP13, APP, CES1, MTRR, TERT, ALPL, MET, LTF, DNMT1, CA4

Column: nutrients-17-02228.nxml-Table_A4-Gene_2
Genes (23): CA9, YWHAG, BACE1, MAPT, CA1, MSH6, PGD, CKM, CA7, CCL24, CA6, CA13, KDR, MMP12, MMP14, CA5A, CA5B, HADHB, RBP3, CYCS, CA12, KIT, ALOX15

Column: nutrients-17-02228.nxml-Table_A4-Gene_3
Genes (23): PTGS1, KLK1, CRYM, PTPRJ, CAMK2A, TYMS, CYP1B1, GM2A, GABRA1, KCNE1, GABRB2, SQLE, PLA2G2A, HSD17B8, CA3, OGT, UPF1, PYGM, POLE, GABRG2, WARS1, MB, PLA2G10

Column: nutrients-17-02228.nxml-Table_A4-Gene_4
Genes (22): GLB1, PLA2G5, RNASE2, PCMT1, GRK6, CD1A, TBXA2R, DNM1, PDXK, ITPK1, POLB, VAV1, TOP1, AGL, OAT, MT-CO1, RAD51, MS4A1, MTHFD2, DGKZ, ELAVL3, REST
